Paper: PMC7218820
Gene lists read by software from the paper's tables and supplementary files (Rummagene). Names were converted to human gene symbols, whatever the organism studied; row order is not kept.

Column: 12979_2020_182_MOESM1_ESM.docx-0-Ensembl_gene_ID
Caption: to investigate the potential consequences of the significantly increased expression of HERV-K (HML-2) at **1**  Additional file 1: Table S1. Genes that had the highest correlation (Pearson correlation coefficient > 0.95) with 1q22 expression. Both positive and negative correlation are included. There is no overlap in these genes between the age groups. Figure S1. Q-Q plot of the HERV-K (HML-2) provirus at 1q22 expression across nonagenarian samples against normal distribution. The plot as well as a Shapiro-Wilk test (p-value = 0.58) support that the distribution of the expression of 1q22 in the studied samples approximates normal distribution. Figure S2. Q-Q plot of the HERV-K (HML-2) provirus at 1q22 expression across young samples against normal distribution. The plot as well as a Shapiro-Wilk test (p-value = 0.32) support that the distribution of the expression of 1q22 in the studied samples approximates normal distribution
Genes (46): ADAM9 ANGEL1 APLP2 ARF3 ATG4C ATP8A2 CCNY CD55 DSC2 ELP4 EMILIN2 ERP44 EVI5 FBN2 FBXL5 GNB1 GNB4 HACD4 IL2RG JARID2 LAMP2 MANBA MKNK1 NCEH1 NLRP3 NSMAF NUDCD3 OGFRL1 PLEKHB2 PRLR PSMB2 QKI RASGEF1A RASGRP2 RGP1 SLC25A12 TBC1D12 TBXAS1 TRPS1 TUBE1 ULK3 UQCRC2 VCAN YWHAE ZNF626 ZSCAN18

Column: 12979_2020_182_MOESM1_ESM.docx-0-Gene_symbol
Genes (45): ADAM9 ANGEL1 APLP2 ARF3 ATG4C ATP8A2 CCNY CD55 DSC2 ELP4 EMILIN2 ERP44 EVI5 FBN2 FBXL5 GNB1 GNB4 HACD4 IL2RG JARID2 LAMP2 MANBA MKNK1 NCEH1 NLRP3 NSMAF NUDCD3 OGFRL1 PLEKHB2 PRLR PSMB2 QKI RASGEF1A RASGRP2 RGP1 SLC25A12 TBC1D12 TBXAS1 TRPS1 TUBE1 UQCRC2 VCAN YWHAE ZNF626 ZSCAN18

Column: 12979_2020_182_MOESM1_ESM.docx-0-Ensembl_gene_ID_1; 12979_2020_182_MOESM1_ESM.docx-0-Gene_symbol_1
Genes (10): ANKRD18A DDX6 ITGB1BP1 MINDY3 MRPS30 POLH SAMD12 SIT1 THEMIS ZNF785
